Paper: PMC3317641
Gene lists read by software from the paper's tables and supplementary files (Rummagene). Names were converted to human gene symbols, whatever the organism studied; row order is not kept.

Column: pone.0034707.pdf-1-Gene_Name
Genes (17): CA2, CCN1, CCN2, DDAH1, DUSP4, GPAT3, HEG1, ITGA2, KRT6B, LDLR, MAFF, OXTR, PLAUR, PROSER2, PTGS2, SPRR1B, THBD

Column: pone.0034707.pdf-2-Gene_Name
Genes (6): CXCL8, IL1RAP, MIF, NFX1, PTGS2, THBS1
